Paper: PMC3874764
Gene lists read by software from the paper's tables and supplementary files (Rummagene). Names were converted to human gene symbols, whatever the organism studied; row order is not kept.

Column: 1476-511X-12-152.nxml--Unnamed_0
Caption: plasmid standards used for each gene were designed. Primer sequences are shown in Table **1**  Primer sequencesCOX-1ReverseCOX-2EP4SDHATBPRPL4
Genes (5): TBP, PTGS2, SDHA, PTGER4, RPL4
